Paper: PMC10631096
Gene lists read by software from the paper's tables and supplementary files (Rummagene). Names were converted to human gene symbols, whatever the organism studied; row order is not kept.

Column: 12014_2023_9437_MOESM7_ESM.xlsx-Identified_phosphosites-Unnamed_10
Caption: threonine, showing adequate enrichment for tyrosine phosphorylated peptides, with a median of 415 (range 266–**7**)  Additional file 7: Table S2. All identified and quantified phosphosites
Genes (1229): HSPA1A, IAH1, LCK, NNMT, R3HCC1L, SLC10A4, NAMPT, IFITM3, ELOC, DGKA, RPS3A, CANX, MYO1D, MYLK, NOA1, FAH, PTPN9, CSTB, TBL2, BCAR3, DOCK1, SRSF7, CTNNB1, MYO1E, JAK3, PRAG1, TRAPPC9, EIF4H, ARHGAP5, PGAM1, GOLGA4, RPS6KA3, ARHGAP27, CTR9, ANXA4, SCAMP3, USP6NL, CPNE7, APP, GAPDH, PPP1R2, GPR22, SRC, GGA2, DNAJB1, WBP1L, PCYOX1, STAT5B, FNBP1L, PGRMC2, AFDN, VPS33B, SLC25A11, COPG1, HADHB, NME3, SLC39A6, PRKAG1, PKP3, NDUFB9, TYK2, JAK2, SERPINB7, PHPT1, CLEC10A, FLII, SYNPO2, PLEKHA5, PKP2, WDR13, AGFG1, MYO1G, SMAD4, CSRP1, SF3B1, SCIMP, MAPKAPK2, RPL6, TUFM, AXL, H4C1, AURKB, FAT1, SLAMF6, ZNF185, KAT2A, HARS2, LIN9, CD247, VDAC2, WASL, DDHD1, DES, CTXN1, BCAR1, ABL2, KRT8, GLIPR2, MARVELD2, TRAP1, ZNF280C, PIN4, TRPV4, PROM1, MAPK7, MAPK9, AMACR, HDLBP, IRS1, BHMT, DCBLD1, RIN1, DAPP1, ERBIN, SACK1H, PSMB4, RAPGEF6, NIPSNAP1, NUMA1, LST1, TUBB4B, ADD1, GEMIN8, DHX36, PI4KA, EIF3B, NECTIN1, SYNM, TLN2, CFAP97, OTUB1, LAT2, ARHGDIA, PARD3, RAE1, RHOA, CLIC4, ANKS1A, PC, WWC3, PSMB1, FLOT2, PRRC2C, VDAC3, FCER1G, HSPA8, ARAP2, KHSRP, LYSMD2, DDX3X, EGFR, ACE2, PDAP1, ATP9A, GIT1, EPRS1, CPD, BMX, FARP1, ASS1, CNDP2, SLC20A1, NOX1, UPF1, BRIX1, SRSF3, STX4, PTK6, TNS2, MAPK3, GOT2, MTHFS, PILRA, OSMR, MAPKAPK3, FGD6, REPS1, CAT, LPXN, MAPK13, ADGRL1, CAPNS1, TRIP6, IK, SEC31A, SPP1, SLC25A5, STAT6, EHD4, CAPZB, CDK18, PTBP3, ARAP1, NOLC1, CTTN, SFPQ, STAT4, IARS2, LYN, HINT1, TGM2, MYL9, SNX3, YLPM1, DOK3, LPP, PEAK1, PLEKHA6, UBR3, IPO9, CLASP2, STAM2, LAYN, CGNL1, EPHA7, SMC1A, SIT1, SRCIN1, ABI2, GPX2, LDHA, CDHR2, PLCG2, ABLIM3, STEAP1, ATG3, ITGB1, CBR1, CPNE2, PCNA, ITGB4, MTHFD1, PLPBP, DNAJA1, TARS1, CPSF7, ARPC1B, GNPDA1, RAVER1, PSMC1, SPRY4, PIK3R1, CDHR5, MYD88, RPL18A, CRIP2, FRS2, SNX1, PFKP, FHL1, A2M, QKI, SMC3, LRRFIP1, DOCK11, DHX15, RAPGEF1, PPP1CA, PARP9, RBM3, RASAL2, GAREM1, ABLIM1, CDV3, SLC1A3, LEMD2, PYGB, VTI1B, NNT, INPPL1, CHERP, CRYZ, CLTC, PITHD1, ANK3, PDCD6IP, MST1R, RGS3, ILF3, HGS, OCLN, EIF3L, HSPA9, IGF2BP2, SEC13, PDXDC1, SPTLC1, G6PD, FLNB, YES1, CTDSP1, DUSP11, RAB27A, RPS10, NHP2, LGALS1, SNF8, FLNA, COPA, STARD3, EIF4G2, DCBLD2, PGRMC1, KDM2A, GLRX, SOD2, AFAP1L1, ESD, DCTN2, LARS2, SYK, CASS4, RPL7A, HBB, PDLIM1, VPS37B, LRATD2, EHBP1, TCHH, SKAP1, DDB1, GLYAT, VANGL1, PTK2B, GPSM3, MYH9, KHNYN, MATR3, UNC45A, EIF4A1, HNRNPK, PAK1, TC2N, SDCBP, MARVELD3, NPHP3, ALDH1A1, ECI2, SSB, DDR2, WDR18, FKBP4, MISP, HSPA5, FAM177A1, FHL2, RBM12B, PIK3AP1, GIT2, BAIAP2L1, TSG101, IFIT3, TMEM192, EIF3D, ALOX5, FGD4, CAP1, PGK1, PLCG1, ABI1, SNRPF, LSR, PFN1, FLVCR1, WAS, PSMA6, MYH11, NIP7, HCK, CLDN2, SLC12A4, RBCK1, TMEM201, RBM4, HSD17B14, TJP2, VAV2, NMD3, PLS3, NECTIN3, ALDOA, ERBB3, SHC1, OTUD6B, ANKIB1, ELP3, WEE1, UBA7, CCT8, PSTPIP2, AIP, PRKAA1, RASA1, HNRNPF, KIAA1671, BCLAF1, FGR, RPS6KA2, VTA1, LRRC70, USP15, ARHGAP32, PTER, GYS1, HP1BP3, SKAP2, PLCH1, OSBP, EPHB1, MUC12, CEP170, TF, VCL, PDZK1IP1, RPS27A, MACO1, CSK, SYTL2, TNK2, PTTG1IP, CRMP1, PKP4, PPP1CB, EPB41, LAPTM4A, GAB2, SRSF1, S100A8, AFG2A, FUBP1, WIPF2, HNRNPA2B1, GPRC5C, MAPK14, BRAT1, ERP29, MTMR10, IMPDH2, PLEC, PTPN11, SAPCD2, SLC44A4, GPX1, SAMHD1, KIDINS220, GMPPB, ACAP2, MAT2A, MAPK1, CKAP2, PLEKHG1, EPN1, MAD2L1, EIF4B, SLC26A2, ITPRID2, RPAP3, LHPP, GBE1, UBE2M, PMM2, CPNE8, PACS1, SLAMF1, SCARB1, STIP1, CDH5, RPS29, EIF4G1, TRPM4, SREK1IP1, AGPAT3, CYSRT1, MS4A6A, CSDE1, C1orf50, CILK1, G3BP1, RBM8A, ACKR3, TYRO3, VPS35, DOCK4, CASP8, YWHAQ, NPEPL1, DNMBP, SGO1, DPP4, ATP2B1, PLEKHN1, FAM3D, SHMT1, HNRNPUL1, SYTL1, POLR2I, ZNF207, RNPEP, CLASP1, THRAP3, APBB1IP, TLN1, LAP3, CLDN1, DOK1, TEC, KIF14, MRM3, CACYBP, F2R, ZDHHC8, RIPK1, ZC3HAV1L, TUBB, SND1, TES, PHAX, ARAP3, STX7, RCN1, GATAD2B, PDPR, NAP1L1, PIK3CB, OSBPL9, SLC26A3, TSPAN6, UCHL3, EWSR1, OLA1, LRPPRC, KCTD12, CAPN15, CSF1R, CAD, NDUFB6, EMG1, MIA2, NOP58, PPA1, PIK3CD, GRB7, MYH10, ATP13A1, LAX1, TGFBI, CD84, EPHA1, RAC1, GNAI2, STX6, PDLIM4, TTYH2, TPRA1, TJP1, CHDH, RPL5, FGG, ZC3HAV1, HAUS6, EPHA2, SUPT16H, DIP2B, DOK4, TOR1AIP1, PCBP1, ATP5PO, RRP12, TMEM127, SERPINH1, GSTT1, PIK3R3, HERC1, CTNND1, OPHN1, AOC3, CD99L2, DSTN, PXN, SH2D3A, GAB1, AHSA1, FES, ARHGAP1, UBL5, CD93, KIAA1217, LCP1, CCDC124, CXADR, PRPF8, ATP2B4, LMNB2, CDC123, BMPR1A, GSN, PPP1R14B, AKAP12, HSPB1, DLG1, LGALS4, EPHB4, TMEM51, EIF2S1, OFD1, DLL4, SYP, NAT10, CSTF2, DIAPH1, PPP1R12A, ADD3, INCENP, PPIA, UNC119B, AFAP1, CIAO2A, ERCC6L, CDC42BPB, PRPF31, FERMT3, CGN, TUT7, NCS1, PFKL, RPL4, LANCL2, CFL1, CZIB, TAMALIN, CSNK2A1, STAU1, DNAJC13, ANXA5, ANXA6, SLC16A12, IFT57, CA2, RPS2, HNRNPR, USP14, EIF3A, TBC1D15, RGS19, AFAP1L2, TRIOBP, CTNNA1, ELAVL1, CPT2, DARS1, ESYT2, CCDC18, DNMT1, EIF2B5, HECTD1, HNRNPA0, ZDHHC5, RGS10, NEDD4L, CLK1, DDX42, BROX, FER, TNS1, ZNF768, ASGR1, CDK5, WDR1, FLT1, OSBPL11, PTPRS, MTUS1, GSDMD, BTK, SPTAN1, EFHD2, ESYT1, GPRC5A, ISOC1, ARHGEF5, FXR1, CDCP1, RFTN1, LRIG3, SLC27A2, PARP14, GYG1, PPA2, PDGFRB, NFKB1, PABPC4, DPYSL3, CLDN11, SLC39A3, SMG9, ELMO2, SACK1A, CSNK2A2, NUDT3, PLIN3, UNC13D, DDX20, PDGFRA, CCT3, CRK, LIME1, LTV1, NPM1, NAXD, AKR1B10, ACAD10, CYB5A, MINK1, STAT3, CCDC6, MROH1, CYB5R3, AKAP8, ERRFI1, RNF14, PRMT1, C6orf132, RPS24, EPS8L3, ARG1, RNF20, TPD52, PDK1, ZNF598, PTK2, STAM, ACTR3, UMPS, PCBP2, TNS3, GLUD1, SEPTIN7, RAB34, PRKD2, ZNF326, DCP1B, GAK, JCAD, SNRPC, RAB11FIP1, MRPS27, PALMD, CKB, GLS, GATM, KLC4, ARHGAP12, SACK1F, NSFL1C, SMAGP, OCRL, MYOF, RIDA, GAPVD1, SQSTM1, SYNCRIP, SELENBP1, INPP5D, TFRC, IRS2, N4BP3, EIF3E, ARHGAP29, MAK16, PDXK, GEMIN5, RFFL, POLR2B, KIT, RPL23, HNRNPDL, NEDD9, DYRK1A, SRSF9, PLEKHA7, CD2AP, KRT20, CNOT9, AHNAK, SRP14, ZNF609, AGTRAP, BPGM, DEF6, SDHA, CUL2, KPNB1, SOCS6, CTPS1, YTHDC1, ABL1, RPS9, RAB2A, RAB10, HNRNPU, FBP1, MTMR6, CMAS, SPTBN1, PTCD3, TMEM106B, NIT1, CALU, PTBP1, RAN, PAFAH1B1, CHCHD3, PKM, GDI2, DNER, EPS15, UBAP2L, CAVIN1, MAPK12, PTPRK, DNAJB4, JAK1, SH3PXD2B, ATP5PD, PFKFB3, KNL1, SPP2, HSPE1, FLT4, CEACAM4, TTK, SLC4A1, GPA33, PPFIBP1, ARHGEF2, PDLIM5, MAP3K4, TFG, GJC1, CAPRIN1, CDH3, FCGR2B, TPX2, ATIC, ACTN1, SHTN1, ZDHHC18, TMED7, FARSB, JUP, POLR3F, GLG1, CAPG, ITGA6, CRIM1, CBLB, HSP90AB1, ACSL4, FCGR2A, GNA13, ATM, KLC2, ASB9, TRIM28, SNX18, MGP, INTS7, MRPL19, S100A10, CNN1, ARHGAP35, SNRNP70, MAPRE2, AKR1C3, KRT7, RPS3, FAM32A, EIF4A3, TRIM25, EZR, PAG1, APC, SARDH, HSP90AA1, MRPL35, LARP1, PDP1, PLA2G4A, ANKRD39, TNIK, GATB, ITCH, EPB41L1, FLOT1, ACTN4, SPRED2, HNRNPA3, GMDS, TYROBP, CDH1, PEBP1, LILRB5, FAM20B, AKAP11, HSPD1, FGD5, PRP4K, EMD, PAQR3, EHD2, TGFBRAP1, LASP1, RPS14, HSPA4, CDKL5, NCK1, PGM5, VIM, GPT, SCAF8, ARHGAP39, DSG2, PAICS, ROCK2, TTLL12, VASP, CASKIN2, PTPN6, LRP2, ASAP2, MPZL1, GOLGA5, KCNJ2, DIS3L2, LAIR1, VAV1, EHD1, GSTP1, SIGLEC8, VAC14, SCP2, ZC3H7B, CPSF3, SON, ATAD1, COQ5, EIF2S2, KRT18, HINT2, APPL2, SSBP1, DLG3, STX12, AHNAK2, ATP5PB, DYNC1H1, FRK, MGST3, GADD45GIP1, POF1B, RASIP1, N4BP1, RBBP7, LDLR, ANXA3, ARHGEF10, NDUFB11, TIPRL, ZFP36L1, MCRIP1, TXNDC5, CRACR2A, PDIA4, EML4, IFNGR1, SHANK2, VDAC1, HNRNPH2, FAF2, DOP1B, IFRD1, PALLD, CSTF1, GAR1, CBL, AKR1B1, PSMA4, FERMT2, TOM1L1, MICAL1, G3BP2, LMO7, ACP1, SLC38A2, CPSF6, HARS1, MAGI1, PREX1, KIRREL1, ITSN2, ZNF513, FASN, EEF1D, BAG3, FCHSD2, ALDH18A1, TMC4, C9orf78, FIP1L1, ALDH6A1, RPL8, COPB1, LDHB, PTPRC, BCS1L, ATP1A3, ERBB2, RAPH1, SEC16A, MAGI2, PHLDB2, TPM2, NUF2, KRT19, NFATC3, DHX9, BUD31, VSTM4, FUBP3, ACLY, IQGAP2, CCNT1, NUCLEOLIN, APLP2, PALS1, EXOC4, TOLLIP, DNAJA2, LTF, LAMTOR1, PYGL, HBA1, ATXN2, SARS2, VCPIP1, PGM1, MANF, SLITRK4, SIRPA, SAR1A, ACSM3, ABHD10, SERINC5, ADAM9, IST1, SIGLEC9, PGM2, SNX2, SIPA1, YTHDF2, SMAP2, DBI, MTCP1, WDR43, CALCRL, ALB, ERH, UNG, EPS8, DOK2, PDLIM3, GUK1, MDH2, RNF213, MRPL58, CORO1C, MTA2, CAV1, AK4, GNAI3, SGMS2, SEPHS1, SLAMF7, GJA1, HSP90B1, PTPN7, FYB1, PSMA2, RBM14, RIPOR2, MYO1C, ANK1, PRDX1, CALCOCO2, RPL27, TNK1, RACK1, PRUNE2, ARHGAP42, HMGB1, GRPEL1, RCC2, CEP128, UBLCP1, PJA2, ENO1, MYDGF, TMOD3, SH2D3C, BUB3, HNRNPM, PHB1, ZDHHC20, SNAP23, RDX, YARS1, KIF5B, PCM1, CLDN3, ADH1B, C11orf52, NDUFAF1, PTPRE, EPHB2, ZNF618, NKD2, TPI1, NMI, USP5, SH3GLB1, HABP4, ZNF579, TMC5, TBC1D1, PREP, IQGAP1, MCM7, MUC1, CTNNAL1, DNPEP, SLC9A9, PPIL4, MVP, HTATIP2, TUBA1C, ACADM, PLXND1, MAGED1, RPS8, LILRB4, AKR1A1, EPHB3, DENND2B, SUGT1, ASPM, GMPS, PARD6B, ANXA11, KIF4B, MYO1F, PIK3R2, BCKDHA, TMT1A, PYM1, ACO2, NCK2, SLC16A9, CPNE1, MVB12A, CLK4, RPS6KA1, WRNIP1, SLU7, CPNE3, USP20, PARD3B, PTPRA, RAB14, YRDC, HNRNPL, ANXA1, CRKL, TOM1, C5orf15, TP53BP2, TPM1, CARS1, CAPN6, WDR70, TCP1, GLO1, VAV3, STAT5A, UBXN6, DHRS1, PSMB2, PDK3, OCIAD1, DPYSL2, DBNL, BLVRB, ACAD11, PPP1R9B, DSC2, RARS1, DUSP3, TAOK1, RPL15, YWHAE, ATP8B1, MET, MAPK15, HSPA2, SMAD2, SHB, NUP210, FBP2, LRRK2, MYO6, STAT1, NUDT5, CRYL1, FLNC, ACSL1, RBM15, MAP4, GRB14, HNRNPH1, EFNB2

Column: 12014_2023_9437_MOESM8_ESM.xlsx-Phosphopeptide_report-Unnamed_5
Caption: 1596 unique class 1 phosphosites remained for further comparative analysis between the two groups (**8**)  Additional file 8: Table S3. All identified and quantified phosphopeptides and proteins
Genes (1264): GPRC5A, EGFR, PALLD, SPTLC1, YWHAQ, RBBP7, PFKFB3, LCP1, RPL23, TJP2, WDR13, JUP, QKI, SELENBP1, FARSB, SLC38A2, CDK5, DNMT1, UBL5, TBC1D15, TGFBRAP1, KIF14, HINT1, ATP5PD, APBB1IP, LMNB2, CTNNAL1, SLC16A9, BUD31, DOK2, PGM1, OTUB1, ANXA4, FCER1G, CRYZ, CSTF1, USP20, CXADR, LHPP, AKR1B10, DCP1B, SNF8, CCDC18, FAM3D, PLEKHA5, MRM3, PIK3CD, ZNF326, ARHGDIA, PARP9, HNRNPR, WIPF2, CAPN15, ACE2, PPP1CB, ATP8B1, CPNE7, PYGB, DOP1B, BRAT1, GMPPB, NUDT3, WDR1, ESD, ITGA6, CRYL1, MROH1, DHRS1, ZDHHC20, PLCG1, TRIP6, FNBP1L, GLS, SCAMP3, FER, RPL7A, STX4, G3BP1, ALDOA, ARAP2, MARVELD2, LRRC70, ARHGAP5, AHNAK, RNF213, UNC45A, CILK1, CDC123, GAK, CCNT1, OLA1, CLK4, SHMT1, TPM1, HNRNPM, ARPC1B, KPNA6, SCIMP, SF3B1, TEC, PARD6B, FAM171A1, SLC1A3, FGD6, DIS3L2, LYSMD2, ZNF513, OCIAD1, PLCG2, TMOD3, GNAI2, HECTD1, CHCHD3, DDX42, PTTG1IP, GAR1, FCGR2A, TAMALIN, PGRMC2, PDGFRB, CTPS1, NOX1, PTPRC, TP53BP2, AFAP1, EFHD2, PROM1, G6PD, TARS1, LSR, HSP90AA1, SON, ABHD10, H4C1, EIF2S1, HABP4, HDLBP, SKAP2, PIN4, CPSF6, EIF4G1, ERBB2, SNAP23, ECI2, INTS7, CCT3, DARS1, SARDH, UCHL3, TRIOBP, OTUD6B, ZNF185, TXNDC5, KHSRP, EIF4B, DOCK4, FKBP4, THRAP3, RNF14, TRPM4, PDIA4, UBLCP1, GLUD1, NHP2, STX7, PLEKHG1, CCDC124, INPP5D, LANCL2, PLEC, STAT6, DYNC1H1, EPB41, TMC4, PITHD1, EMD, SNRPC, TRIM25, PTPRB, PLEKHA6, TYROBP, C5orf15, PHAX, NCK1, NUP210, ABL2, FUBP3, FRK, IMPDH2, JAK3, FAF2, BRIX1, PTPN7, RNPEP, SLC44A4, BMX, KRT7, HLA-A, EPN1, DSC2, VTI1B, EHD4, TCP1, YES1, SMAD2, SOCS6, ENDOD1, PABPC4, CD99L2, C1orf50, TUBA1C, PLIN3, STAT1, N4BP3, PKP2, PCBP1, KIF4B, OPHN1, RBM4, MVP, DIP2B, DPP4, PRAG1, PLS3, APC, PHB1, SHB, LDHB, AFAP1L1, STEAP1, CNOT9, AGPAT3, IFRD1, ARHGAP12, EIF4A3, PDPR, PAG1, IGF2BP2, MAPK14, NAMPT, NCS1, PLCH1, IFITM3, BHMT, HSD17B14, HAUS6, BLVRB, ATIC, ATP5PO, PPA1, NDUFAF1, ZNF768, PTBP1, CAPZB, SPTAN1, GEMIN8, YLPM1, CHERP, KPNB1, AIP, PLEKHA7, AHNAK2, CLASP1, NIPSNAP1, RIDA, MAK16, VPS37B, CD84, ARHGAP27, PAQR3, TLN1, RIPK1, MS4A6A, STX6, AGTRAP, CYB5R3, EPHA7, LCK, FARP1, HTATIP2, YRDC, WDR70, NSFL1C, VAV3, REPS1, USP5, MCM7, SLC20A1, AHSA1, RHOA, SMAP2, PSMA6, SLC25A5, TGFBI, EIF2B5, HBA1, UPF1, GPT, ENO1, HSPA9, LPP, AFG2A, MPZL1, TTYH2, NNMT, AKAP11, PTPRM, MYL9, MAD2L1, ABI2, MAPK7, PFKP, NMD3, MRPL58, GATAD2B, RPS8, WASL, CDCP1, OCRL, GLIPR2, TRAP1, ERH, NME3, RASA1, NEDD4L, PTPN6, PI4KA, ASS1, SND1, PSMC1, STAM2, DDR2, SPRY4, ACO2, SIGLEC8, EIF3D, TMEM51, MYO1D, CRMP1, USP32, ITSN2, POF1B, DIABLO, NNT, CIAO2A, ACKR3, SQSTM1, ASAP2, LEMD2, LIMA1, PDCD6IP, CBL, KDM2A, PTPRE, RDX, PRPF8, IRS2, TPX2, PLPP2, MYO6, ANXA11, CLTC, RPS24, MAPK9, LGALS4, TMEM200A, FLOT2, ZNF280C, DHX36, DES, PDHA1, SLC27A2, PYGL, NOP58, ALOX5, EZR, DYRK1A, PPIA, RPS29, LDHA, LIMD1, AFDN, PGK1, YTHDF2, NPM1, KRT19, ELOC, MRPL19, NOLC1, ALDH7A1, BMPR1A, SHTN1, TCF25, WWC3, TXNRD1, PLPBP, MTMR10, PRUNE2, GDI2, ERP29, FCHSD2, ELMO2, CKB, SH3GLB1, SSB, MTA2, SMAD4, HSP90AB1, ANXA5, MYH10, HNRNPU, TOR1AIP1, NCK2, VDAC2, MATR3, CNDP2, CLDN1, RAB11FIP1, GATM, KRT8, STAT5B, POLR3F, SSBP1, EPHA2, ATG3, CTTN, CTXN1, YTHDC1, NEDD9, HNRNPH1, PTPRK, UBXN6, CSNK2A2, SERINC5, CDHR2, PSMB1, SH2D3C, TUBB4B, DNAJB1, STK36, RAPGEF6, BCKDHA, PARD3B, SFPQ, DNAJC13, PDK1, SEC16A, MTHFD1, CPNE3, MYO1G, GPX2, SEC31A, CARS1, VCPIP1, ARHGEF10, WBP1L, SLAMF7, COPA, CRIM1, HNRNPA3, PSMB4, SEC13, LAPTM4A, SCP2, TYK2, GOLGA4, TAOK1, DDR1, RNF20, SLC39A6, CFAP97, SH2D3A, SDCBP, HSPE1, G3BP2, SH3BGRL, PALMD, OSBPL11, IRS1, ADGRL1, NECTIN1, KIF5B, TMC5, PTK2, SNX33, CEACAM4, ACSL4, ARHGAP1, CHDH, VAV1, NCF1, PXN, HNRNPDL, HGS, WAS, RAC1, ERBIN, PPP1R14B, RPL4, CLDN3, RBM14, TMEM127, ABLIM3, PTPN11, MYOF, UBR3, CA2, RRP12, CACYBP, NDUFB9, TRAPPC9, AURKB, ZC3HAV1L, PTK2B, NIT1, S100A10, UNC13D, FLNC, HADHB, NECTIN3, CASKIN2, GRB7, SACK1A, EPS8, CDC42BPB, ZNF618, IQGAP2, PDZK1IP1, MAT2A, ABLIM1, KRT20, RPS14, TNS3, ATP2B1, PCBP2, CPNE2, RIPOR2, EIF3B, MICAL1, PKP3, ATAD1, HARS2, CLDN2, PTER, OSBP, EPHA1, RPL18A, EXOC4, LAYN, SMC3, TYRO3, IK, TNK1, PRKD2, NUMA1, WRNIP1, PPFIBP1, PRRC2C, LILRB1, SPRED2, S100A8, SYP, VCL, MYL6, EIF4A1, TLN2, SNRPF, MAPKAPK3, MAPRE2, GLO1, SKAP1, PDLIM5, PIK3R3, VAC14, DAPP1, ACP1, CDK18, ACAD11, AXL, DGKA, KCNJ2, ARHGAP39, FRS2, EMG1, CEP128, MAGI2, LRRK2, PC, LRPPRC, ANXA3, RBM8A, RPL15, CBR1, KLC2, PFKL, DDX20, FGR, CAPRIN1, CYB5A, SIGLEC9, C11orf52, FES, SUGT1, CAP1, PCYOX1, MAP4, PCDH1, AK4, TBC1D1, MCRIP1, NMI, NFKB2, TOM1, GIT2, SYNPO2, CTDSP1, NUF2, SIT1, TPM2, CRYBG3, GAREM1, BCS1L, KAT2A, LARS2, SMAGP, CPSF7, ABL1, EPHB2, MYD88, FIP1L1, CYSRT1, DLL4, GSTT1, AGFG1, SYNM, RARS1, PGM2, JAK1, GPA33, BCLAF1, EIF3L, SLC39A3, GGA2, CAPG, DCTN2, DDX3X, RFTN1, GBE1, GJA1, ATP9A, HNRNPUL1, ROCK2, MYH9, CD247, ATP2B4, NUDT5, ZNF598, VDAC3, KLC4, RPS27A, CCDC6, CLK1, RAVER1, MST1R, RCC2, SAMHD1, PGAM1, ARHGEF2, BAD, APLP2, CGNL1, RBM12B, HNRNPF, PTPRS, HSPA8, ZNF207, EIF4H, CTR9, DOCK1, CALU, PPP1R2, CLIC4, PPA2, UACA, SLC26A3, PMM2, SYTL2, DDHD1, SNX1, PIK3CB, KIAA1671, TNIK, DOK1, ASPM, SMG9, ELP3, FCGR2B, TCOF1, CRK, CBLB, APP, PIK3AP1, PSMD13, PHPT1, PREP, ANKRD39, LILRB5, RPL5, CPD, LTV1, DOK3, SIPA1, SPP1, PDAP1, SLAMF6, PSMA2, RGS3, ZDHHC5, RAE1, C9orf78, RPL8, USP15, ATP5PB, PIK3R1, TMEM201, PARD3, VTA1, GPRC5C, SPTBN1, ANXA6, RPL27, LRATD2, SREK1IP1, FLNB, CDH5, EHD2, RPS9, MYLK, SNRNP70, ADAM9, NAT10, SLITRK4, ZNF579, INCENP, HNRNPL, NAP1L1, FGD5, RGS19, BUB3, RAB27A, RAPGEF1, SNX18, YARS1, ZDHHC8, HSPA5, TRIM28, EWSR1, A2M, EPB41L1, EIF2S2, TPD52, CDH3, KRT18, PFN1, ERCC6L, VDAC1, PAICS, SUPT16H, RAB2A, GLG1, SRC, CCT8, YBX1, RPS10, GOLGA5, GUK1, BTK, SMC1A, RGS10, NPEPL1, HSPD1, ACAP2, TNS1, RPS3A, SIRPA, RASIP1, CSNK2A1, SARS2, NDUFB6, CSF1R, CEP170, RAN, DHX15, STIP1, LDLR, RIN1, DNAJA1, PEBP1, BAG3, SLC26A2, MIA2, ESYT2, TBL2, UBA7, CPSF3, SNX3, POLR2I, ANKS1A, CDH1, GYS1, JAK2, SPTA1, HP1BP3, DLG1, ELAVL1, BAIAP2L1, GIT1, CANX, NHSL1, UBAP2L, GSDMD, GJC1, APPL2, TUFM, SH3PXD2B, DOCK11, SCAF8, RBCK1, ACSL1, STX12, DCBLD1, BCAR3, LRIG3, LST1, DNMBP, TUT7, MTUS1, INPPL1, HNRNPK, MUC12, MANF, HINT2, ATP13A1, PPP1CA, ERRFI1, VANGL1, GEMIN5, PRP4K, FAH, GAPDH, LILRB4, KIDINS220, SGO1, ACSM3, CASP8, KIRREL1, FAM32A, ARHGAP42, SRSF1, R3HCC1L, SRSF7, FLT1, TTLL12, ANKIB1, CPNE8, CAD, MAPK1, CMAS, CRACR2A, STAT5A, PLXND1, ALDH1A1, ATM, FAT1, LGALS1, MISP, FLOT1, TFRC, EPS15, RPS2, VASP, ARAP1, FYB1, DHX9, GYG1, UMPS, ZNF609, PYM1, SERPINH1, DBI, SELP, HSP90B1, PDXK, EEF1D, MVB12A, DEF6, PIK3R2, SEPTIN7, TNS2, ABI1, OCLN, MAPK13, SLC7A6, DOK4, TFG, ANK1, VIM, CPT2, ZC3H7B, ANK3, IAH1, ARHGAP35, ARHGEF5, CD93, FLVCR1, IFT57, EPHB3, GOT2, AFAP1L2, UNC119B, IPO9, SRP14, CTNNA1, DBNL, GSN, IARS2, MAPK12, CTNNB1, EPS8L3, RAPH1, FLNA, F2R, EFNB2, PILRA, CORO1C, MAPK15, ARHGAP29, PRKAA1, PTK6, PKP4, LTF, PTCD3, LASP1, CAPNS1, ERBB3, SGMS2, MGP, AKAP8, JCAD, FLII, SERPINB7, RBM3, TSPAN6, PHLDB2, EIF3E, ARHGAP9, NAXD, PDLIM3, ANXA1, DENND2B, SDHA, LAP3, ITPRID2, PEAK1, MAP3K4, LRRFIP1, ALDH18A1, ACTN1, LAIR1, KIT, CASS4, MRPS27, GAB1, RPS6KA1, WEE1, CKAP2, NFKB1, RAB14, PTPRA, SYTL1, PTBP3, TNK2, CAT, PLEKHN1, UBE2M, SHC1, ZC3HAV1, BAIAP2, MDH2, PARP14, PDLIM1, POLR2B, PCNA, PRDX1, GADD45GIP1, SORBS1, NIP7, ADH1B, HNRNPH2, LPXN, PDP1, LYN, ALDH6A1, EHBP1, AOC3, SLC4A1, FXR1, PRPF31, PKM, VPS33B, MYDGF, USP6NL, ATP1A3, LIN9, SHANK2, EIF3A, MAGED1, DCBLD2, LMO7, PPP1R9B, ARHGAP32, SIGLEC5, SOD2, MYO1F, C6orf132, GMPS, LRP2, SRCIN1, RPAP3, NOA1, SLC9A9, CSTB, RFFL, MARVELD3, STAT3, HSPB1, GNA13, FBP1, TCHH, CDHR5, CSTF2, GNPDA1, CTNND1, MINK1, MRPL35, AMACR, STARD3, RCN1, GPR22, TOM1L2, CNN1, MAPK3, BCAR1, TOLLIP, YWHAE, RAB10, ADD3, MACO1, ILF3, RAB34, CSRP1, MYO1E, RPL6, CLDN11, EHD1, STAT4, PLA2G4A, COPG1, CDV3, FUBP1, STAM, SACK1H, RPS6KA2, HNRNPA0, SLC12A4, HCK, GRB14, GNAI3, SRSF9, CAV1, DLG3, GAB2, OSBPL9, ADD1, PGRMC1, GRPEL1, FHL2, HMGB1, DNAJA2, CALCRL, CDKL5, DPYSL3, MTMR6, ACAD10, TMT1A, ATXN2, BPGM, MUC1, CSK, MAGI1, ASB9, MGST3, PACS1, SAPCD2, PALS1, TIPRL, TGM2, RPS3, FBP2, CFL1, SEPHS1, NFATC3, N4BP1, PSTPIP2, PTPN9, GLYAT, WDR18, DUSP11, ARG1, LAT2, PAFAH1B1, TMPRSS2, HNRNPA2B1, ISOC1, FAM177A1, DNER, LAX1, ACLY, EML4, GLRX, CRKL, COPB1, ALB, ITGB4, SAR1A, SLC16A12, TES, PPP1R12A, AKR1B1, IFIT3, SYNCRIP, TUBB, ASGR1, NKD2, KHNYN, SRSF3, RACK1, PDLIM4, PAK1, MYH11, UNG, PREX1, TRPV4, AKAP12, CD2AP, IST1, VSTM4, OSMR, FHL1, SACK1F, GAPVD1, ACADM, ITGB1, SLAMF1, IFNGR1, CPNE1, CRIP2, TSG101, TMEM192, RPS6KA3, ARAP3, LIME1, SPP2, ACTR3, PCM1, ZDHHC18, LAMTOR1, EPRS1, FAM20B, RAB9A, TF, WDR43, EPHB4, USP14, HSPA4, AKR1C3, DDB1, DNPEP, KAT7, AKR1A1, NPHP3, PRKAG1, TOM1L1, FGG, SLC10A4, HNRNPA1, OFD1, CSDE1, PSMA4, RASAL2, TMEM106B, PPIL4, LARP1, ITCH, CUL2, BROX, SLU7, EPHB1, GMDS, VAV2, CAPN6, VPS35, DIAPH1, FERMT2, CLEC10A, GPSM3, SLC25A11, DSTN, FERMT3, COQ5, NUCLEOLIN, GSTP1, TC2N, DSG2, CLASP2, KNL1, CZIB, RBM15, FGD4, HSPA2, SNX2, DNAJC8, PDK3, ESYT1, HBB, PGM5, MTCP1, MET, PRMT1, CAVIN1, TPI1, DUSP3, FLT4, CGN, CALCOCO2, PJA2, PSMB2, IQGAP1, MYO1C, ACTN4, SYK, TPRA1, EIF4G2, TJP1, KIAA1217, DPYSL2, FASN, NDUFB11, KCTD12, TTK, SCARB1, STAU1, HERC1, GPX1
